Gene lists read by software from the paper's tables and supplementary files (Rummagene). Names were converted to human gene symbols, whatever the organism studied; row order is not kept.

Genes (8): ATM, TGM2, GGCT, GUCY2C, SFXN1, GAA, GCA, SERPINA1
Column: pone.0065007.pdf-0-Unnamed_6

Paper: PMC3686784
